Gene lists read by software from the paper's tables and supplementary files (Rummagene). Names were converted to human gene symbols, whatever the organism studied; row order is not kept.

Genes (48): ACTR3B, ATCAY, ATR, BCL11B, CCDC125, CDK7, CDON, CFH, CRP, CYLC2, DAPK3, DPP6, EEF2, EFCAB6, EFNA5, FBXL4, FGF8, GRIN3A, GRK3, IL1A, IL1B, IL1R1, IL36R, IL4, IQCJ-SCHIP1, KCNIP2, KGD4, MACROD2, MBL2, MFSD1, NMRK2, NPM3, NR3C1, NUDT12, OGA, PDE4B, PNPLA5, RTL6, SEMA3E, SERPING1, SHANK2, SLC39A8, SORCS3, TNF, TXNRD2, VDR, VRK1, XRN1
Column: pone.0142130.s002.xlsx-Sheet1-Unnamed_24
Caption: in risk of persistent carriage was observed related to the glucocorticoid receptor gene [30] (**S1 Table**)  Previous genes and SNPs associated with S. aureus carriage or infection.(XLSX)  Click here for additional data file

Paper: PMC4646511
